Paper: PMC12243143
Source: Rummagene, which extracts columns of genes from supplementary tables. Genes are given as human symbols even where the study used another organism, and not in the table's order.

Column: 12964_2025_2339_MOESM4_ESM.xlsx-differential_genes_list-up_genes
Genes (73): ADAMTS5, ADGRG6, ADPRHL1, AFF2, AKR1C1, AKR1C2, AKR1C3, ANKRD30B, APOLD1, ARHGAP30, ARHGAP6, ARHGEF9, ATOH8, BANK1, BCHE, BFSP1, CAMK2N1, CCT6B, CDK14, CHST14, CRYAB, CYB5R5, DDC, DIO3, DIPK2B, DNASE2B, DSE, EHHADH, FMO4, GANAB, GRAMD1C, H1-2, H2AC8, IFT27, IGFBP3, IGSF11, INSL5, IPCEF1, ITPR2, KRCC1, MAP1B, MAP4K1, MESD, MPND, MYO3B, MYOZ1, NAV3, NIPAL2, NOLC1, NUDT18, OGFR, PACRG, PPFIA2, PRAC2, PTPRC, RGS13, SCN2A, SELENBP1, SLC38A11, SLC39A2, ST7, SYNE1, SYT10, TPM4, TUFT1, UGT2B7, UST, ZC3H6, ZDHHC16, ZMAT1, ZMYND12, ZNF267, ZNF616

Column: 12964_2025_2339_MOESM4_ESM.xlsx-differential_genes_list-down_genes
Genes (92): ADAMTS17, ADGRB2, AGR2, AGT, AHNAK2, ALB, ANXA1, APOL3, ASB9, BAMBI, BRDT, C20orf204, CAPN5, CD24, CD82, CDKL5, CES3, CHAC1, CILK1, CNIH3, COL27A1, CR2, CYP3A5, CYP4B1, DHRS2, DNAAF3, EHBP1L1, EHF, ENTPD3, FAM8A1, FBLN2, FMOD, FTL, GADD45G, GBP2, GCHFR, GCNT1, GDF15, GSTA1, HEPACAM, HES1, HMGCS2, HOXC9, ID2, IFIH1, INHBB, KCNK3, KIF13B, KIF5C, KLF5, LGALS3BP, LUZP2, MEGF6, MERTK, MYO7A, NASP, NCEH1, NPTX2, NUCB2, NUDT8, OLFM1, PAG1, PGM2, PKNOX2, PLEKHG2, PLEKHG4, PLXNA2, PNMA2, PPARGC1A, PROCR, PRSS1, PSAT1, PYGL, RAMP1, RASSF2, RASSF4, S100A14, SCART1, SEMA3G, SIK1, SLC43A1, SLC45A3, SPHK1, SPIRE2, TFF1, TMCC2, TNFAIP2, TNFRSF19, TRPV6, UBE2V1, WWC3, ZNF703

Column: 12964_2025_2339_MOESM4_ESM.xlsx-RPKM_of_overlapped_DHT_genes-gene_name
Genes (12): AGR2, DNASE2B, GADD45G, GCNT1, IGFBP3, KIF5C, KLF5, MERTK, NASP, PGM2, SLC43A1, SLC45A3

Column: 12964_2025_2339_MOESM4_ESM.xlsx-DHT_up_and_siNASP_down-common_in_C4B2_DHT_upgenes_and_siNASP_downgenes
Genes (9): AGR2, GADD45G, GCNT1, KIF5C, KLF5, MERTK, PGM2, SLC43A1, SLC45A3

Column: 12964_2025_2339_MOESM4_ESM.xlsx-AI-up_and_siNASP_down-in_C4B2_AI-upgenes_and_siNASP_downgenes
Genes (19): CD82, FBLN2, GADD45G, GCHFR, HES1, HMGCS2, HOXC9, INHBB, MEGF6, NPTX2, PLEKHG4, PLXNA2, PYGL, RAMP1, SLC43A1, SPHK1, TNFAIP2, TRPV6, ZNF703

Column: 12964_2025_2339_MOESM4_ESM.xlsx-AR_active_and_siNASP_down-common_in_C4B2_AR_actives_and_siNASP_downgenes
Genes (22): AGR2, CAPN5, CD24, CHAC1, FBLN2, GADD45G, GDF15, HOXC9, ID2, KIF13B, KLF5, LUZP2, NPTX2, PLEKHG2, PLEKHG4, PPARGC1A, PYGL, RASSF2, SPHK1, TMCC2, TNFAIP2, TRPV6

Column: 12964_2025_2339_MOESM4_ESM.xlsx-AR_active_and_siNASP_up-common_in_C4B2_AR_actives_and_siNASP_upgenes
Genes (16): APOLD1, ARHGAP30, ARHGAP6, ARHGEF9, ATOH8, CAMK2N1, CHST14, DSE, EHHADH, GRAMD1C, IGFBP3, MAP1B, NAV3, SELENBP1, TPM4, ZMAT1
